Paper: PMC12211904
Source: Rummagene, which extracts columns of genes from supplementary tables. Genes are given as human symbols even where the study used another organism, and not in the table's order.

Column: 12964_2025_2273_MOESM5_ESM.xlsx-A_DB_PrBindingActivityModulator-Mapped_IDs
Genes (38): SERPINA10, RAP1B, GNAI1, ITIH2, ITIH3, RAB14, GNAI3, RAP1A, ITIH1, RAN, GNA14, PZP, GNAS, FETUB, AHSG, CDC42, GNAT2, ARF3, ARF4, GNA11, RAB7A, GNAQ, SLC25A6, GNAO1, HRG, RAB5B, SERPINF2, GNAT3, ARF1, KNG1, RAC2, GNAI2, RAB1B, GNAT1, RAB5A, RAB5C, RAB1A, GNAL

Column: 12964_2025_2273_MOESM6_ESM.xlsx-Y_DBTransmembraneSignalReceptor-Mapped_IDs
Genes (5): LIFR, EGFR, CPN2, CUZD1, TKT
